Source: Rummagene, which extracts columns of genes from supplementary tables. Genes are given as human symbols even where the study used another organism, and not in the table's order.

Genes (9): BRSK2, LBP, NQO2, RIPK1, TLR3, TLR9, TMEM156, TRAF3, TRAM1
Column: pgen.1006808.s002.xls-svs_csv-Gene_1
Caption: TLR pathway genes or lead to a potential fusion with a TLR pathway gene (**S2 Table**)  Structural variants involving TLR pathway genes.(XLS)  Click here for additional data file

Genes (11): ABCG1, EDEM2, KLHL5, MMP24, MMP24OS, PPP6R3, RAG1, RALGAPB, RIPK1, TLR10, TRAF3
Column: pgen.1006808.s002.xls-svs_csv-Gene_2
Caption: TLR pathway genes or lead to a potential fusion with a TLR pathway gene (**S2 Table**)  Structural variants involving TLR pathway genes.(XLS)  Click here for additional data file

Genes (10): IRAK4, LBP, MYD88, TLR2, TLR4, TLR5, TLR7, TLR9, TRAF3, TRAF6
Column: pgen.1006808.s001.xlsx-Sheet1-Gene
Caption: (1.2%), IRAK4 (1.2%), LBP (0.6%), TRAF3 (0.6%), TLR5 (0.6%), and TLR2 (0.6%, Fig 1A, **S1 Table**)  Summary of TLR signaling pathway mutations in EAC samples from the ICGC cohort.*Median variant allele frequency of SNVs in regions with same copy number profile. **Average number of mutated alleles per cell (methods described by Landau et al. [50])(XLSX)  Click here for additional data file

Paper: PMC5460900
